Paper: PMC8466120
Gene lists read by software from the paper's tables and supplementary files (Rummagene). Names were converted to human gene symbols, whatever the organism studied; row order is not kept.

Column: cancers-13-04518.nxml--TF
Caption: of DEGs in leukemic B cells (ranked 37 and 43 over 1632 TFs, respectively, **Table 2**)  Top50 ranking of transcription factors whose putative transcriptional targets are most closely similar to those in the query set. CHEA3 results for transcription factors enrichment analysis (TFEA). Lower scores indicate more relevancy to the related transcription factor. Full query = 1632 TFsCEBPBNFE2L2ARNTL2JDP2ZNF888BHLHE40ZNF670OSR1GLMPHMGN3ZNF93AHRPPARGTAL1ATF3TEAD4NR1H3HIF1AVDRKLF9GLIS2RELBPLSCR1TEAD3HLX
Genes (25): ZNF695, FOXD1, PA2G4, FOSL1, RFX8, DNMT1, E2F2, CENPA, ELK3, ETV4, MYBL2, AHRR, HMGA2, ZNF367, FOXM1, NR2F6, KLF4, KLF6, E2F7, CREB3L2, CENPX, ZNF878, E2F8, E2F1, TFDP1

Column: cancers-13-04518.nxml--TF_1
Genes (23): HLX, ZNF670, KLF9, HMGN3, BMAL2, ATF3, ZNF93, NR1H3, NFE2L2, OSR1, JDP2, PLSCR1, GLMP, CEBPB, ZNF888, TEAD4, GLIS2, VDR, PPARG, BHLHE40, TAL1, TEAD3, RELB
